Source: Rummagene, which extracts columns of genes from supplementary tables. Genes are given as human symbols even where the study used another organism, and not in the table's order.

Genes (8): OLFM3 OLFM1 OLFM2 OLFML3 OLFML1 OLFM4 GLDN MYOC
Column: v1.xml-Table_1-Gene

Paper: PMC2936706
